Paper: PMC11010942
Gene lists read by software from the paper's tables and supplementary files (Rummagene). Names were converted to human gene symbols, whatever the organism studied; row order is not kept.

Column: animals-14-01001.nxml-Table_1-Gene
Genes (10): CCND1, CYP11A1, RPLP0, LEF1, AXIN2, STAR, CDK4, CYP19A1, CTNNB1, CCND2
